Paper: PMC11921195
Gene lists read by software from the paper's tables and supplementary files (Rummagene). Names were converted to human gene symbols, whatever the organism studied; row order is not kept.

Column: tp-14-02-240.nxml-Table_4-Gene
Genes (28): ANK1, KLF1, INF2, DSTYK, ABCC8, SCNN1A, CYP21A2, COL4A3, NPHS1, NR0B1, PIEZO1, SLC3A1, CDKN1C, SPTB, CHD7, SLC4A1, STAR, WNK4, COL4A5, MMUT, COL4A4, SPTA1, ACTN4, SALL1, KCNJ1, ETFDH, NR3C2, PKD1
